Paper: PMC5979422
Gene lists read by software from the paper's tables and supplementary files (Rummagene). Names were converted to human gene symbols, whatever the organism studied; row order is not kept.

Column: ijms-19-01041.nxml--Surface_Marker
Caption: phenotype [14,15]. Certain drugs can skew M2 macrophages into a more M1 phenotype [16,17]. **Table 1**  Cell surface markers and correlating immune cell typeCD3CD4CD8CD11bCD16CD19CD20CD33CD45CD45ROCD56CD68CD163CD206Foxp3+CD4+CD25+
Genes (9): CD163 CD19 CD33 CD4 CD68 CD8A MRC1 NCAM1 PTPRC
